Paper: PMC9603352
Gene lists read by software from the paper's tables and supplementary files (Rummagene). Names were converted to human gene symbols, whatever the organism studied; row order is not kept.

Column: ijms-23-12259.nxml--Gene_Symbol
Caption: proteins were identified that were abundantly expressed in the muscle of steers and heifers (**Table 3**)  Proteins separated by two-dimensional electrophoresis (2D-PAGE) and identified by mass spectrometry (ESI-MS/MS) in samples of Longissimus thoracis muscle from immunocastrated F1 Nellore-Montana young heifers and steers feedlot finishedENO1ENO3PYGMPGM1TPI1AK1PKMALDOAGAPDHCKMATP5F1BMYBPC1TPM2TNNT1TNNI2TNNT3ACTA1TFALBMBPEBP1CA3HSPA8
Genes (23): ACTA1, AK1, ALB, ALDOA, ATP5F1B, CA3, CKM, ENO1, ENO3, GAPDH, HSPA8, MB, MYBPC1, PEBP1, PGM1, PKM, PYGM, TF, TNNI2, TNNT1, TNNT3, TPI1, TPM2
